Source: Rummagene, which extracts columns of genes from supplementary tables. Genes are given as human symbols even where the study used another organism, and not in the table's order.

Genes (15): CR1, CHRNB2, SORL1, TNK1, APOE, CCR2, CXCL8, EXOC3L2, CST3, TNF, PICALM, BIN1, SORCS1, CLU, LDLR
Column: IJAD2011-832379.nxml--Gene
Caption: Forty-two genes have at least one positive meta-analysis (see **Table 1**)  Top-rated genes associated with LOADAPOECLUPICALMEXOC3L2BIN1CR1SORL1TNK1IL8LDLRCST3CHRNB2SORCS1TNFCCR2

Paper: PMC3235576
